Gene lists read by software from the paper's tables and supplementary files (Rummagene). Names were converted to human gene symbols, whatever the organism studied; row order is not kept.

Genes (33): ACD, ATM, ATR, CARMIL1, CTC1, DCAF4, DKC1, GAR1, MOB1B, NAF1, NHP2, NOP10, PARN, PARP1, POT1, PRRC2A, RFWD3, RIF1, RTEL1, SENP7, STMN3, STN1, TEN1, TEP1, TERF1, TERF2, TERF2IP, TERT, TINF2, WRAP53, ZBTB46, ZBTB48, ZNF208
Column: ACEL-22-e13861-s001.pdf-9-Unnamed_1
Caption: = 10 of these we also determined telomere length in “supratentorial” samples (Tables 1, **S1**)  Appendix S1:  Click here for additional data file

Genes (42): ALDOA, ALDOC, ATP5F1C, ATP5F1D, CHCHD10, CIMAP2, COQ7, COX15, COXFA4, CYCS, ENO1, GADD45GIP1, GAPDH, GPD1, HK1, NDUFA1, NDUFA5, NDUFA6, NDUFA7, NDUFA8, NDUFAB1, NDUFAF1, NDUFB1, NDUFB2, NDUFB6, NDUFB8, NDUFS1, NDUFS3, NDUFS6, NDUFV1, PARK7, PFKFB3, PFKL, PFKP, PGAM1, PGK1, PINK1, SLC25A23, SNCAIP, UQCRC1, UQCRH, VCP
Column: ACEL-22-e13861-s001.pdf-10-NDUFB7
Caption: = 10 of these we also determined telomere length in “supratentorial” samples (Tables 1, **S1**)  Appendix S1:  Click here for additional data file

Genes (41): ACTN3, ALDOB, COX10, COX4I1, COX5A, COX8A, DLD, ENO2, ENO3, FXN, GAPDHS, GCK, GPI, HK2, HTR2A, IGF1, INS, INSRR, MECP2, MSH2, MYOG, NDUFA9, NDUFB10, NDUFB3, NDUFB5, NDUFC1, NDUFC2, NDUFS2, NDUFS5, NDUFS7, NDUFS8, NIPSNAP2, PFKFB4, PGAM2, PKLR, PPP2R5D, PRKAA2, SDHC, SLC25A33, UQCR10, UQCRC2
Column: ACEL-22-e13861-s001.pdf-11-NDUFB9
Caption: = 10 of these we also determined telomere length in “supratentorial” samples (Tables 1, **S1**)  Appendix S1:  Click here for additional data file

Genes (37): AK2, APOC3, ARNT, ATP7A, COQ9, COX4I2, COX8C, CRH, DNAJC15, FKBP5, GPR37, HIF1A, HK3, HSPA2, MLXIPL, NDUFA10, NDUFA2, NDUFA3, NDUFS4, NDUFV2, NDUFV3, NPY, NR3C1, NR3C2, P2RX7, PFKFB1, PFKFB2, PFKM, PMPCB, PPARA, PPARD, PPARG, PPIF, PRKAA1, RXRA, SDHAF2, UQCRB
Column: ACEL-22-e13861-s001.pdf-12-MYC
Caption: = 10 of these we also determined telomere length in “supratentorial” samples (Tables 1, **S1**)  Appendix S1:  Click here for additional data file

Paper: PMC10352551
